Paper: PMC3438070
Gene lists read by software from the paper's tables and supplementary files (Rummagene). Names were converted to human gene symbols, whatever the organism studied; row order is not kept.

Column: 1746-6148-8-135.nxml--Unnamed_0
Caption: metabolism family were also shown to be the most associated with beef tenderness (Table **4**)  Genes belonging to the energy and fat metabolism family whose expression levels were the most correlated with initial or overall tenderness scores in the reference group (young bulls slaughtered year 1)FABP4PPARGDGAT2FASNHADHB
Genes (5): DGAT2, FABP4, FASN, HADHB, PPARG
